Paper: PMC8201187
Source: Rummagene, which extracts columns of genes from supplementary tables. Genes are given as human symbols even where the study used another organism, and not in the table's order.

Column: molecules-26-03454.nxml--Formula
Caption: record the influence of the independent variables on the dependent response as displayed in **Table 1**  Composition of various ethosomal formulations based on the experimental design and the resultant values of observed responseX1 (%)F1F2F3F4F5F6F7F8F9F10F11F12
Genes (10): ATP5PF, F10, F11, F12, F2, F3, F5, F7, F8, F9
